Paper: PMC13581598 (part 7 of 15)
Gene lists read by software from the paper's tables and supplementary files (Rummagene). Names were converted to human gene symbols, whatever the organism studied; row order is not kept.

Column: 41586_2026_10877_MOESM15_ESM.xlsx-9mo_-_APM-Unnamed_78
Genes (595): ACTB, ACTG1, ANAPC11, ANXA5, AP1S2, AP2M1, AP2S1, APOE, AQP4, ARF1, ARF3, ARL3, ARL6IP1, ARLN, ARPC2, ARPC3, ARPC4, ARPP19, ATOX1, ATP1B2, ATP5F1A, ATP5F1B, ATP5F1C, ATP5F1D, ATP5F1E, ATP5IF1, ATP5MC1, ATP5MC2, ATP5MC3, ATP5ME, ATP5MF, ATP5MG, ATP5MJ, ATP5MK, ATP5PB, ATP5PD, ATP5PF, ATP5PO, ATP6V0C, ATP6V0E1, ATP6V1E1, ATP6V1F, ATP6V1G1, ATRAID, AURKAIP1, B2M, BAALC, BANF1, BBLN, BEX3, BEX4, BLOC1S1, BLVRB, BNIP3, BOLA3, BRI3, BRK1, BTF3, BZW1, C12orf75, C18orf32, C19orf53, C1QBP, C1orf122, CALM1, CALM2, CALM3, CAMLG, CAPZA2, CCDC90B, CCND2, CCT3, CD63, CD81, CD9, CD99, CDC42, CDK2AP1, CDKN1A, CFL1, CHCHD10, CHLSN, CHMP2A, CHMP5, CHURC1, CIAO2B, CIRBP, CISD1, CKB, CLIC1, CLTA, CLU, CNN3, COA3, COMMD6, COPE, COPRS, COPS9, COTL1, COX16, COX17, COX20, COX4I1, COX5A, COX5B, COX6A1, COX6B1, COX6C, COX7A2, COX7A2L, COX7B, COX7C, COX8A, COXFA4, CREM, CRYAB, CSNK2B, CST3, CSTB, CUTA, CWC15, CXCL14, CYCS, CYSTM1, DAD1, DBI, DCTN3, DDAH1, DDT, DECR1, DNAJC8, DPY30, DRAP1, DSTN, DYNLL1, DYNLRB1, DYNLT1, ECHS1, EDF1, EEF1A1, EEF1A2, EEF1B2, EEF1D, EEF1G, EEF2, EID1, EIF1, EIF2S2, EIF3K, EIF4A1, EIF5A, ELOB, ELOC, EMC6, EMP3, ENO1, ENO2, ERH, ERP29, FAAP20, FABP5, FABP7, FAM162A, FAU, FEZ1, FIS1, FKBP1A, FKBP3, FTH1, FTL, FXYD6, GABARAP, GABARAPL2, GADD45GIP1, GAP43, GAPDH, GCSH, GET1, GHITM, GLIPR2, GLO1, GLUL, GNAI2, GNAS, GNB2, GNG10, GNG12, GNG5, GPM6B, GPX4, GSTP1, GTF2A2, GTF2H5, GTF3C6, GUK1, H3-3A, HIGD1A, HIGD2A, HINT1, HMGB1, HMGN3, HNRNPA1, HOPX, HSBP1, HSP90AB1, HSPA8, HSPB1, HSPE1, IDS, IFI27L2, IFITM3, IGFBP2, IGFBP7, ISCU, ITM2B, ITM2C, KDELR1, KRTCAP2, LAGE3, LAMTOR1, LAMTOR2, LAMTOR4, LAMTOR5, LDHB, LGALS1, LGALS3, LMO4, LSM4, LSM7, LY6H, MAP1LC3B, MARCKSL1, MDH2, MDK, METRN, METTL9, MGST3, MICOS10, MIF, MLC1, MLF2, MMP24OS, MORF4L1, MPC1, MRFAP1, MRPL20, MRPL33, MRPL41, MRPL51, MRPL52, MRPL57, MRPS21, MRPS6, MT-ATP6, MT-CO1, MT-CO2, MT-CO3, MT-CYB, MT-ND1, MT-ND2, MT-ND3, MT-ND4, MT-ND4L, MT-ND5, MT-ND6, MT1X, MT2A, MT3, MTCH1, MTPN, MYL12A, MYL12B, MYL6, MYL6B, MZT2A, MZT2B, NACA, NDRG4, NDUFA1, NDUFA11, NDUFA12, NDUFA13, NDUFA2, NDUFA3, NDUFA5, NDUFA6, NDUFA7, NDUFAB1, NDUFAF8, NDUFB1, NDUFB11, NDUFB2, NDUFB3, NDUFB4, NDUFB5, NDUFB6, NDUFB7, NDUFB8, NDUFC1, NDUFC2, NDUFS5, NDUFS6, NDUFS8, NEDD8, NENF, NGRN, NHP2, NICOL1, NIPSNAP2, NME1, NME2, NME4, NOL7, NOP10, NPC2, NPM1, NQO1, NUPR1, NUTF2, OAZ1, OST4, PARK7, PCBD1, PCSK1N, PDCD5, PDCD6, PEA15, PEBP1, PFDN2, PFDN5, PFN1, PFN2, PGAM1, PGK1, PGLS, PHPT1, PKM, PMP2, PNKD, POLE4, POLR2F, POLR2I, POLR2J, POLR2K, POLR2L, POMP, PON2, PPDPF, PPIA, PPIB, PPP1CB, PPP1R14B, PRDX1, PRDX2, PRDX3, PRDX5, PRDX6, PRELID1, PRXL2A, PSAP, PSAT1, PSMA2, PSMA7, PSMB3, PSMB4, PSMB5, PSMB6, PSMD8, PTGDS, PTGES3, PTN, PTP4A2, RAB13, RAB31, RAB5C, RABAC1, RAC1, RACK1, RAN, RANBP1, RBM3, RBX1, REXO2, RHEB, RHOA, RHOC, RNASEK, ROMO1, RPL10, RPL10A, RPL11, RPL12, RPL13, RPL13A, RPL14, RPL15, RPL17, RPL18, RPL18A, RPL19, RPL21, RPL22, RPL23, RPL23A, RPL24, RPL26, RPL27, RPL27A, RPL28, RPL29, RPL3, RPL30, RPL31, RPL32, RPL34, RPL35, RPL35A, RPL36, RPL36A, RPL36AL, RPL37, RPL37A, RPL38, RPL39, RPL4, RPL41, RPL5, RPL6, RPL7, RPL7A, RPL8, RPL9, RPLP0, RPLP1, RPLP2, RPS10, RPS11, RPS12, RPS13, RPS14, RPS15, RPS15A, RPS16, RPS17, RPS18, RPS19, RPS19BP1, RPS2, RPS20, RPS21, RPS23, RPS24, RPS25, RPS26, RPS27, RPS27A, RPS27L, RPS28, RPS29, RPS3, RPS3A, RPS4X, RPS4Y1, RPS5, RPS6, RPS7, RPS8, RPS9, RPSA, RTN1, S100A10, S100A11, S100A16, S100B, SAP18, SARAF, SAT1, SBDS, SCG2, SCOC, SCP2, SCRG1, SDCBP, SEC11A, SEC61B, SEC61G, SELENOH, SELENOK, SELENOW, SEM1, SEPTIN2, SEPTIN7, SERF2, SF3B5, SF3B6, SH3BGRL, SH3BGRL3, SKP1, SLC25A4, SLC25A5, SLC25A6, SLIRP, SMIM30, SMS, SNRPD2, SNRPG, SNU13, SNX10, SNX3, SOD1, SPARC, SPATS2L, SPCS1, SPCS2, SPTSSA, SQSTM1, SRI, SRP14, SRP9, SRSF9, SSB, SSBP1, SSR3, SSR4, ST13, STMP1, SUB1, SUMO2, TAGLN2, TBCA, TBCB, TCEA1, TCEAL2, TCEAL4, TCEAL9, TIMM13, TIMM8B, TIMP1, TIMP2, TMA7, TMBIM6, TMED10, TMEM14A, TMEM14C, TMEM158, TMEM167A, TMEM219, TMEM258, TMSB10, TMSB4X, TNFRSF12A, TOMM22, TOMM5, TOMM6, TOMM7, TPI1, TPT1, TRAPPC1, TRAPPC2L, TRMT112, TSPAN3, TSPO, TTYH1, TUBB2B, TXN, TXNDC17, TXNL4A, UBA52, UBB, UBC, UBE2V1, UBL5, UCHL1, UFM1, UQCC2, UQCR10, UQCR11, UQCRB, UQCRH, UQCRQ, VAPA, VBP1, VDAC1, VDAC2, VEGFB, VIM, WDR45B, WDR83OS, YBX1, YWHAE, YWHAQ, ZBED11, ZCRB1, ZFP36L1, ZNHIT1

Column: 41586_2026_10877_MOESM15_ESM.xlsx-9mo_-_APM-Unnamed_86
Genes (135): ADGRL2, ADGRV1, APC, ARHGEF3, ARID5B, ARL6IP1, BHLHE40, CAMK2D, CARMIL1, CD63, CENPF, CHST11, CLU, CPNE4, CREB5, CST3, CTNND2, DENND5B, DIAPH3, DST, DTNA, EHBP1, EPB41L3, ETV6, EVA1C, FAT3, FBXL7, FHIT, FNIP1, FRMD5, GAP43, GLI3, GLIS3, GPC6, GPM6B, GPR158, GRIN2A, H2AZ1, HERC4, HIVEP3, HMGB1, HMGB2, HNRNPA2B1, HSP90B1, KAZN, LDLRAD3, LPP, LRIG1, LRP1B, LRRC3B, LSAMP, LTBP1, LYST, MACF1, MAGI2, MAML2, MAST4, MDM2, MED12L, MKLN1, MOXD1, MSI2, MT-ATP6, MT-CO1, MT-CO2, MT-CO3, MT-CYB, MT-ND1, MT-ND2, MT-ND3, MT-ND4, MYO16, NAALADL2, NAMPT, NAV2, NCAM2, NHSL1, NLGN1, NOVA1, NPAS3, NRCAM, NRG1, NRP2, NTRK2, NUSAP1, P2RY14, PARD3, PARD3B, PDE10A, PDE3A, PDE4B, PDZRN3, PLEKHG1, PRKCA, PSAP, PTN, PTPN13, PTPRG, PTPRZ1, QKI, RAB3GAP2, RAD51B, RFX3, RFX4, RGS6, SAMD4A, SCD5, SCG2, SH3PXD2B, SIK3, SIPA1L1, SLC1A3, SLC35F1, SLC38A1, SMC4, SNTG1, SORCS1, SOX2, SOX5, SPATA6, SPRED1, TEAD1, TLK1, TMBIM6, TMEM131, TNC, TNIK, TOP2A, TPX2, TRIM44, TRIO, TRPS1, VIM, WSB1, ZEB1

Column: 41586_2026_10877_MOESM15_ESM.xlsx-9mo_-_APM-Unnamed_94
Genes (503): ABAT, ACTB, ACTG1, ADGRG1, AKIRIN1, ANAPC11, ANXA1, ANXA5, AP2S1, APLP2, APOE, AQP4, ARF1, ARL3, ARL6IP1, ARL6IP5, ARLN, ARPC2, ARPC3, ARPP19, ASAH1, ATOX1, ATP1A2, ATP1B2, ATP5F1A, ATP5F1B, ATP5F1D, ATP5F1E, ATP5IF1, ATP5MC3, ATP5ME, ATP5MF, ATP5MG, ATP5MJ, ATP5MK, ATP5PB, ATP5PD, ATP5PF, ATP6AP2, ATP6V0B, ATP6V0C, ATP6V0E1, ATP6V1E1, ATP6V1F, ATP6V1G1, B2M, BCAN, BEX3, BEX4, BHLHE40, BLVRB, BNIP3, BRI3, BRK1, BZW1, C18orf32, C19orf53, C1QBP, C1orf122, C6orf62, CALM1, CALM2, CALM3, CALR, CALU, CAMK2D, CANX, CAPZA2, CBR1, CCDC90B, CCL2, CCND2, CD63, CD81, CD9, CD99, CDC42, CDK2AP1, CDKN1A, CEBPD, CFL1, CHCHD10, CHMP5, CIAO2B, CIRBP, CKB, CLTA, CLU, CNN3, COPE, COPS9, COTL1, COX16, COX20, COX4I1, COX5B, COX6A1, COX6B1, COX6C, COX7A2, COX7B, COX7C, COX8A, COXFA4, CREM, CRH, CST3, CSTB, CTSL, CWC15, CXCL14, CYSTM1, DAD1, DBI, DDAH1, DDIT3, DDR1, DDT, DKK3, DNAJA2, DNAJC8, DRAP1, DSTN, DTNA, DYNLL1, DYNLRB1, DYNLT1, ECI2, EDF1, EEF1A1, EEF1B2, EGR1, EID1, EIF1, EIF2S2, EMC6, EMC7, EMP3, ENO1, ENO2, F3, FABP5, FABP7, FAM162A, FAM3C, FAU, FEZ1, FIS1, FKBP1A, FOS, FTH1, FTL, FXYD6, GABARAP, GABARAPL2, GAP43, GAPDH, GCSH, GHITM, GLIPR2, GLIS3, GLO1, GLUD1, GLUL, GNAI2, GNB2, GNG12, GNG5, GPM6B, GPX4, GSTP1, GTF2A2, GTF2H5, GUK1, H3-3B, HACD3, HADHA, HAPLN1, HIGD1A, HINT1, HLA-A, HLA-B, HLA-E, HMGB1, HMGN3, HOPX, HSBP1, HSD17B12, HSP90AA1, HSP90AB1, HSP90B1, HSPA5, HSPA8, HSPA9, HSPE1, IDS, IFI27L2, IFITM3, IGFBP2, IGFBP7, ITM2B, ITM2C, ITPRID2, JUN, JUNB, KDELR1, KRT10, KRTCAP2, KTN1, LAMP1, LAMP2, LAMTOR1, LAMTOR2, LAMTOR3, LAMTOR5, LDHB, LGALS1, LGALS3, LMO2, LRATD2, LSM4, LY6H, LYRM2, MAP1LC3B, MARCKS, MDH1, MDK, METRN, MGST3, MICOS10, MIF, MLC1, MORF4L1, MPC1, MRFAP1, MRPL20, MRPL51, MRPS21, MRPS6, MT-ATP6, MT-CO1, MT-CO2, MT-CO3, MT-CYB, MT-ND1, MT-ND2, MT-ND3, MT-ND4, MT-ND4L, MT-ND5, MT-ND6, MT1X, MT2A, MT3, MTCH1, MTPN, MYL12A, MYL12B, MYL6, NACA, NAMPT, NDRG4, NDUFA1, NDUFA11, NDUFA13, NDUFA5, NDUFA7, NDUFAB1, NDUFAF8, NDUFB1, NDUFB2, NDUFB3, NDUFB4, NDUFB5, NDUFB8, NDUFC1, NDUFC2, NDUFS5, NEDD8, NGRN, NICOL1, NME2, NME4, NOL7, NOP10, NOVA1, NPAS3, NPC2, NTRK2, OAZ1, OST4, PARK7, PCSK1N, PDCD6, PDIA6, PDLIM3, PEA15, PEBP1, PFDN5, PFN1, PFN2, PGAM1, PGK1, PHPT1, PJA2, PKM, PMP2, POLR2J, POLR2L, POMP, PON2, PPDPF, PPIB, PPP1CB, PRDX1, PRDX2, PRDX3, PRDX5, PRDX6, PREX1, PRXL2A, PSAP, PSMB5, PSMD8, PTGDS, PTGES3, PTN, PTP4A2, PTPRA, QKI, RAB2A, RAB31, RAB5A, RAB5C, RABAC1, RAC1, RACK1, RAN, RBM3, RBX1, REXO2, RGS6, RHEB, RHOA, RHOC, RNASEK, ROMO1, RPL12, RPL13, RPL13A, RPL14, RPL15, RPL17, RPL18, RPL19, RPL21, RPL22, RPL23A, RPL27, RPL27A, RPL28, RPL29, RPL3, RPL35, RPL36, RPL36AL, RPL37A, RPL41, RPL5, RPL6, RPL7A, RPLP0, RPLP1, RPLP2, RPS10, RPS12, RPS14, RPS15, RPS17, RPS18, RPS19, RPS2, RPS23, RPS24, RPS25, RPS26, RPS27A, RPS27L, RPS28, RPS5, RPS6, RTN1, S100A10, S100A11, S100B, SAP18, SARAF, SAT1, SAT2, SBDS, SCD5, SCG2, SCOC, SDCBP, SEC11A, SEC61B, SEC61G, SEC62, SELENOK, SELENOW, SEPTIN2, SEPTIN7, SERF2, SERPINE2, SH3BGRL, SH3BGRL3, SH3GLB1, SKP1, SLC25A4, SLC25A5, SLC25A6, SLC38A1, SLC3A2, SLCO1C1, SNRPG, SNU13, SNX10, SNX3, SOD1, SOX2, SOX9, SPARC, SPARCL1, SPATS2L, SPCS1, SPCS2, SPRY2, SPTSSA, SQSTM1, SRI, SRP14, SRP9, SSB, ST13, STARD3NL, SUB1, TAGLN2, TBCA, TBCB, TCEA1, TCEAL2, TCEAL4, TCEAL9, TIMP1, TIMP2, TMA7, TMBIM6, TMED10, TMEM14C, TMEM158, TMEM258, TMSB4X, TNC, TNFRSF12A, TOMM6, TOMM7, TPI1, TPM4, TPT1, TSPAN3, TSPO, TTYH1, TUBB2B, TXN, UBA52, UBB, UBC, UBE2V1, UBL5, UCHL1, UFM1, UQCR10, UQCR11, UQCRB, UQCRFS1, UQCRH, UQCRQ, VAMP2, VAPA, VAT1L, VBP1, VDAC1, VDAC2, VEGFB, VIM, YWHAE, YWHAH, YWHAQ, ZCRB1, ZFAND6, ZFP36, ZFP36L1, ZMAT3

Column: 41586_2026_10877_MOESM15_ESM.xlsx-9mo_-_APM-Unnamed_102
Genes (286): ACTB, ACTG1, ADAMTS6, ADGRL2, ADGRL3, ANXA5, ARHGAP42, ATP2B1, ATP5MC2, ATP5MC3, BAX, BCAN, BHLHE40, BNIP3, BTF3, C1QBP, CACNB2, CALR, CAMK2D, CANX, CBX3, CCT2, CCT6A, CD63, CD9, CENPF, CENPK, CHST11, CHST9, CKB, CLTA, COL4A2, COXFA4, CPNE4, CSMD1, DBI, DDX5, DEK, DNM3, DSEL, DYNLL1, EEF1A1, EEF1B2, EEF1D, EEF1G, EEF2, EGFR, EIF3E, EIF4A1, ENO1, EPN2, ERH, ETV1, ETV6, FABP5, FAM162A, FAU, FHIT, FOS, GAP43, GAPDH, GAS1, GLCCI1, GNG5, GPC6, GSTP1, H2AZ1, H3-3A, H3-3B, H4C3, HAPLN1, HINT1, HMGB1, HMGN1, HMGN2, HNRNPA1, HNRNPA2B1, HNRNPA3, HNRNPAB, HNRNPC, HNRNPDL, HSP90AB1, HSP90B1, HSPA5, HSPE1, ID4, IGFBP2, ITGB8, JUNB, KCND2, LAPTM4B, LDHB, LDLRAD3, LGALS1, LHFPL3, LRP1B, LSAMP, LSM7, MAML2, MAP3K1, MARCKS, MARCKSL1, MDM2, MIF, MOXD1, MT-ATP6, MT-CO1, MT-CO2, MT-CO3, MT-CYB, MT-ND1, MT-ND3, MYO10, NACA, NAP1L1, NAV2, NCAM2, NDUFS5, NME1, NME2, NOP10, NOVA1, NPAS3, NPM1, NPY, NRIP1, NRP2, NUCKS1, NUCLEOLIN, ODC1, OLIG1, PA2G4, PCDH15, PCLAF, PDE4B, PDIA6, PFN1, PGAM1, PGK1, PLEKHH2, PMP2, PPIA, PPIB, PPP1R14B, PRDX1, PRKDC, PSMB1, PTMA, PTPRG, PTPRZ1, QKI, RACK1, RAN, RANBP1, REV3L, RFX3, RFX4, RGS6, RPL10, RPL10A, RPL11, RPL12, RPL13, RPL13A, RPL14, RPL15, RPL17, RPL18, RPL18A, RPL19, RPL21, RPL22, RPL22L1, RPL23, RPL23A, RPL24, RPL26, RPL27, RPL27A, RPL28, RPL29, RPL3, RPL30, RPL31, RPL32, RPL34, RPL35, RPL35A, RPL36, RPL36A, RPL37, RPL37A, RPL38, RPL39, RPL4, RPL41, RPL5, RPL6, RPL7, RPL7A, RPL8, RPL9, RPLP0, RPLP1, RPLP2, RPS10, RPS11, RPS12, RPS13, RPS14, RPS15, RPS15A, RPS16, RPS17, RPS18, RPS19, RPS2, RPS20, RPS21, RPS23, RPS24, RPS25, RPS26, RPS27, RPS27A, RPS27L, RPS28, RPS29, RPS3, RPS3A, RPS4X, RPS4Y1, RPS5, RPS6, RPS7, RPS8, RPS9, RPSA, S100A10, SCD5, SCRG1, SEC61G, SEMA5A, SEPTIN7, SERBP1, SET, SH3D19, SIK3, SLC25A5, SLC2A13, SLC35F1, SNRPB, SNRPD1, SNRPD2, SNRPE, SNRPF, SNRPG, SNTG1, SOX2, SOX5, SOX9, SPATA6, SPCS2, SRI, SRP14, SRSF3, SUB1, SUMO2, TLK1, TMBIM6, TMEM158, TNC, TNIK, TPI1, TPT1, TRIM44, TUBA1B, UBA52, UQCRH, VIM, WWTR1, YBX1, ZEB1, ZFAND6, ZFP36L1, ZNF521

Column: 41586_2026_10877_MOESM15_ESM.xlsx-12mo_-_CDM4-Unnamed_6
Genes (147): ADAMTS6, ARL6IP1, ASCL1, ATP5MC2, BTF3, CACNA2D1, CAMK2D, CD63, CDK2AP1, CDK6, CEMIP2, CHL1, CKB, COLGALT2, DBI, EEF1A1, EEF1B2, EEF1D, EEF1G, EEF2, FABP7, FAM181B, FAU, FOS, GFAP, GNG5, GPM6B, GRIK2, GSTP1, H2AZ1, H3-3A, H3-3B, HMGB1, HMGCS1, HNRNPAB, HOPX, HSP90AB1, ID1, ID3, IER2, IFI16, JPT1, KCNIP4, LAPTM4B, LDLRAD3, LGALS3, LIMA1, MARCKS, MOXD1, MYO5B, NACA, NCAN, NME2, NPM1, NUCLEOLIN, PMP2, PPIA, PRKD1, PTMA, PTPRZ1, RACK1, RAN, RNF220, RPL10, RPL10A, RPL11, RPL12, RPL13, RPL13A, RPL14, RPL15, RPL17, RPL18, RPL18A, RPL19, RPL23, RPL23A, RPL24, RPL26, RPL27, RPL27A, RPL28, RPL29, RPL3, RPL30, RPL31, RPL32, RPL34, RPL35, RPL35A, RPL36, RPL36A, RPL37, RPL37A, RPL38, RPL39, RPL41, RPL5, RPL6, RPL7, RPL7A, RPL8, RPL9, RPLP0, RPLP1, RPLP2, RPS11, RPS12, RPS13, RPS14, RPS15, RPS15A, RPS16, RPS17, RPS18, RPS19, RPS2, RPS20, RPS23, RPS24, RPS25, RPS27, RPS27A, RPS28, RPS3, RPS3A, RPS4X, RPS4Y1, RPS5, RPS6, RPS7, RPS8, RPS9, RPSA, SAT2, SEMA5A, SEPTIN7, SNCAIP, SNTG1, SQLE, SRI, SRP14, TUBA1A, UBA52, UBXN4, ZEB1, ZFPM2

Column: 41586_2026_10877_MOESM15_ESM.xlsx-12mo_-_CDM4-Unnamed_14
Genes (453): ACACA, ACBD6, ADGRB3, ADNP, AFAP1, AFDN, AFF2, AFF3, AGPAT4, AKAP9, AKT3, AMPH, ANK2, ANK3, ANKH, ANKRD44, ANKS1B, ANO4, APBA1, APBA2, APP, ARGLU1, ARHGAP18, ARHGAP32, ARID1B, ARK2C, ARL15, ARL17B, ASXL3, ATAD2B, ATAT1, ATCAY, ATP1A3, ATP2C1, ATP8A1, ATRX, ATXN7L1, AUTS2, BASP1, BAZ2B, BCL11A, BEX1, BEX2, BHLHE22, BRAF, BTG1, CACNA1B, CACNA1D, CACNA1E, CACNA2D1, CACNB4, CADM2, CADPS, CAMK4, CBFA2T2, CCDC112, CCNI, CCSAP, CCSER1, CD24, CDC42, CDH11, CDH13, CDH4, CDHR3, CDK13, CDK19, CDK5R1, CDK8, CDKAL1, CDKL5, CECR2, CELF2, CEP170, CHD2, CHD3, CLASP2, CLMP, CLSTN2, CLVS1, CMIP, CNKSR2, CNOT2, CNR1, CNTN3, CNTNAP2, CORO2B, CPE, CPEB3, CRACD, CREBBP, CRMP1, CSRP2, CTIF, CUX2, DAB1, DCC, DCX, DIP2C, DISP3, DLG1, DLGAP1, DLGAP4, DOCK4, DOK6, DPP6, DSCAM, DYNC1I1, EGR1, EIF1B, EIF4G2, ELAVL2, ELAVL3, ELAVL4, ELF2, EML6, ENC1, ENOX1, EPC1, EPHA3, EPHA4, EPHA5, EPHB1, ERC1, ERC2, EVL, EXOC4, EXOC6B, EXT1, FAM117B, FBXO11, FGF13, FMNL2, FNBP1L, FOXG1, FOXN2, FOXN3, FOXO3, FRMD4A, FRMD4B, FRMPD4, FTO, FUT9, GABRB3, GADD45G, GALNT13, GDAP1, GNAI1, GNAO1, GNB1, GNG2, GNG3, GPATCH8, GPC6, GPHN, GPM6A, GPR137C, GRAMD1B, GRIA1, GRIA2, GRIA3, GSK3B, GTF2I, GTF2IRD1, GUCY1A2, HCN1, HDAC4, HDAC9, HECTD4, HERC1, HIVEP2, HIVEP3, HOMER1, HS6ST3, HUNK, HYCC1, IGF1R, IL1RAPL1, IP6K2, JAKMIP2, JMJD1C, JPT1, JUND, KALRN, KANSL1, KCND2, KCNH7, KCNJ3, KCNMB2, KCNMB4, KCNQ3, KCTD16, KDM5B, KIAA0408, KIAA1328, KIAA1549L, KIDINS220, KIF5C, KLC1, KLF7, KLHL24, KLHL29, KMT2A, KMT2E, KMT5B, LCOR, LCORL, LDLRAD4, LMO3, LNPK, LRFN5, LRRC7, LRRTM4, LSAMP, LUC7L3, MACO1, MACROD2, MAGI2, MAGI3, MAML3, MAP1B, MAP2, MAP3K13, MAPK10, MAPK8, MARCHF1, MARCHF6, MARCKSL1, MARK3, MAST1, MBD5, MDGA1, MED13L, MEGF9, MEIS2, MGAT4C, MLLT11, MLLT3, MMP16, MN1, MRTFA, MTF2, MTSS1, MYCBP2, MYH10, MYO16, MYO6, MYT1L, NALF1, NAV3, NBEA, NCAM1, NEDD4L, NEGR1, NELL2, NEO1, NETO2, NEUROD2, NEXMIF, NFASC, NFIB, NHSL1, NIPBL, NLGN1, NLGN4Y, NOVA1, NREP, NRP1, NRXN1, NSG2, NTM, NUP160, OPCML, OTUD7A, PAFAH1B1, PAG1, PAK1, PAK2, PAK3, PAK5, PALMD, PBRM1, PBX1, PCDH8, PDE10A, PDE1C, PDE3B, PDE4D, PEX5L, PFDN2, PHACTR3, PHF14, PHIP, PHLDA1, PID1, PIK3R1, PKIA, PLCB1, PLCL2, PLEKHA5, PLPPR1, PLXNA2, PLXNA4, POU2F1, POU3F2, POU3F3, PPFIA2, PPP2R2B, PPP2R3A, PPP2R5E, PPP3CA, PRKACB, PRKG1, PRRC2B, PTMA, PTMS, PTPN4, PTPRD, PTPRG, PTPRN2, PTPRO, PTPRS, PTS, PUM2, QTMAN, R3HDM1, RABGAP1L, RALA, RALGAPA1, RAPGEF2, RASGEF1B, RASGRP1, RBFOX1, RBFOX2, RBPJ, RERE, RFX7, RGS7, RGS7BP, RNF130, RNF24, ROBO1, ROBO2, RPL34, RPL38, RTN1, RUNX1T1, SBK1, SCG3, SCN8A, SEC31A, SEMA3C, SEMA6D, SETBP1, SETD5, SEZ6L, SEZ6L2, SH3RF3, SIK2, SIPA1L3, SLC22A23, SLC24A2, SLC24A3, SLC44A5, SLC4A10, SLC8A1, SMPD3, SNAP25, SNAP91, SOS1, SOX11, SOX4, SOX5, SPAG9, SPOCK1, SRGAP1, SRGAP3, SRPK2, SRRM4, SSH2, SSTR2, SSX2IP, STAG1, STAG3, STMN1, STMN2, STMN4, STXBP1, STXBP5L, SVBP, SYN2, SYP, SYT1, TAFA1, TAFA5, TCAF1, TCEAL2, TCF4, TENM4, TERF2IP, TFDP2, TIAM2, TLE5, TMEFF1, TMEM108, TMEM178B, TMSB10, TMSB4X, TNRC6B, TOP2B, TRIM13, TRIM2, TRIO, TSC22D1, TSPAN5, TTC28, TTC3, TTC9B, TUBA1A, TUBB, TUBB2A, TUBB3, UBE2B, UBE2E3, UBE3A, UCHL1, UNC5D, UNC79, USP15, USP3, VAMP2, VDAC3, VEZT, VTA1, XKR4, XYLT1, YWHAG, YWHAZ, ZBTB18, ZBTB20, ZC2HC1A, ZEB2, ZFAND3, ZNF292, ZNF428, ZNF608, ZNF609, ZNF704, ZNF713, ZNF804A, ZNF91, ZNRF1, ZSWIM5

Column: 41586_2026_10877_MOESM15_ESM.xlsx-12mo_-_CDM4-Unnamed_22
Genes (738): ACTB, ACTG1, ADGRL3, ADNP, AFDN, AFG2A, AGAP1, AKT3, ALYREF, ANAPC11, ANKRD11, ANKUB1, ANP32A, ANP32B, ANP32E, APBA2, APEX1, APOLD1, ARFGAP3, ARHGAP21, ARID1A, ARID1B, ARK2C, ARL4C, ARL4D, ARL6IP1, ARL6IP6, ASAP1, ASPM, ASXL3, ATAD2, ATAD5, ATP5F1B, ATP5PO, ATP8A1, ATRNL1, ATRX, AUTS2, BANF1, BARD1, BASP1, BAX, BAZ1A, BAZ1B, BAZ2B, BCL11A, BCL11B, BEST3, BEX1, BIRC5, BMERB1, BNIP3, BNIP3L, BPTF, BRIP1, BTF3, BTF3L4, BTG1, BTG3, BUB3, BZW1, C11orf96, C12orf57, CALM2, CALM3, CAMK2N1, CARHSP1, CBX1, CBX3, CBX5, CCDC107, CCDC14, CCDC167, CCDC88A, CCNB2, CCND2, CCNI, CCT2, CCT5, CCT6A, CD9, CDC5L, CDK1, CDK5RAP2, CDK6, CDKAL1, CDKN2C, CDKN3, CDV3, CELF1, CEMIP2, CENPC, CENPE, CENPF, CENPH, CENPK, CENPM, CENPP, CENPU, CENPV, CENPW, CENPX, CEP128, CEP135, CEP170, CEP57, CEP57L1, CEP97, CERS6, CFL1, CHCHD2, CHD2, CHD7, CHD9, CHEK1, CHIC2, CIT, CKAP2, CKAP5, CKB, CKS1B, CKS2, CLSPN, CMC2, CNTLN, CORO1C, COX20, CPSF6, CRB1, CRLF3, CRMP1, CSE1L, CSMD1, CTCF, CTDSPL2, CUX1, DBF4, DBN1, DCLRE1C, DCP2, DCTN3, DCX, DDX39A, DDX39B, DDX46, DDX5, DEK, DEPDC1B, DHFR, DHX9, DIAPH3, DLL1, DLL3, DLX1, DLX2, DNAH11, DNAJC9, DNMT1, DPYSL3, DSCAM, DSEL, DTL, DTYMK, DUT, DYNLL1, DYNLT1, DYRK1A, EBPL, ECT2, EDF1, EEF1A1, EEF1B2, EEF1D, EEF1G, EGFR, EGR1, EIF1, EIF1B, EIF3E, EIF3F, EIF3H, EIF4A1, ELAVL3, ELAVL4, ELF2, ELOVL2, EMC9, ENC1, ENO1, ENO2, EPHA3, EPHB2, ERH, ESCO2, ESR2, ETV5, EVL, EXOC6, EXOSC8, EZH2, FAF1, FAM111B, FAM162A, FANCC, FANCI, FARP1, FAU, FBL, FBXL5, FBXO5, FKBP3, FOXN3, FRMD4A, FSCN1, FUBP1, FUS, FXYD6, GAD1, GAD2, GADD45G, GALNT13, GAPDH, GAS1, GATAD2B, GLCCI1, GMNN, GNAS, GNB1, GNG4, GPBP1, GPSM2, GPX4, GRIA3, GRIK2, GSE1, GSG1L, GSTP1, GTF2A2, GTF2I, GTSE1, H1-10, H1-2, H1-5, H2AX, H2AZ1, H2AZ2, H3-3A, H3-3B, H4C3, HAT1, HAUS1, HDAC2, HDGF, HDGFL3, HDIP1, HELLS, HES4, HES6, HIP1, HMGB1, HMGB2, HMGB3, HMGN1, HMGN2, HMGXB4, HNRNPA0, HNRNPA1, HNRNPA2B1, HNRNPA3, HNRNPAB, HNRNPC, HNRNPD, HNRNPDL, HNRNPH1, HNRNPH3, HNRNPK, HNRNPM, HNRNPR, HNRNPU, HNRNPUL1, HP1BP3, HRAS, HSP90AB1, HSP90B1, HTATSF1, HUNK, IER2, IFT25, IGF1R, IGFBP2, ILF2, ILF3, INSM1, IPO9, JMJD1C, JPT1, KAT6B, KATNBL1, KCNH7, KCNMB4, KCNQ3, KDM1A, KDM4B, KHDRBS1, KIAA1328, KIF11, KIF15, KIF20B, KIF22, KIF2A, KIF4A, KIF5B, KIRREL3, KLF12, KLF7, KLHDC8A, KLHL23, KMT2A, KMT2C, KMT5B, KNL1, KPNA2, KPNB1, LBR, LCORL, LDLRAD3, LINC02798, LMNB1, LMO1, LSM3, LSM4, LSM5, LSM7, LUC7L2, MACROH2A1, MAD2L1, MAGI1, MAML3, MAP2, MAP3K1, MAP4K4, MARCHF1, MARCKS, MARCKSL1, MAZ, MCM4, MCM7, MCUB, MDK, MELK, MEST, METAP1D, MEX3A, MIB1, MIF, MIS18BP1, MKI67, MMP16, MMS22L, MND1, MPPED2, MRPL51, MSI2, MTCL2, MTSS1, MXD3, MYH10, MZT1, MZT2B, NACA, NAP1L1, NAP1L4, NASP, NCAM1, NCAPD2, NCAPD3, NCAPG, NCAPG2, NDC80, NDUFB11, NEGR1, NETO2, NFIB, NLGN1, NLGN4X, NME1, NNAT, NOL4, NONO, NOVA1, NPM1, NPY, NREP, NRIP1, NRP1, NRXN3, NSD2, NT5DC2, NUCKS1, NUCLEOLIN, NUDCD2, NUDT1, NUF2, NUMA1, NUP160, NUSAP1, ODC1, OLA1, ORC6, PA2G4, PAFAH1B3, PAICS, PAK2, PAK3, PARP1, PBK, PBRM1, PBX3, PCDH19, PCLAF, PCM1, PCNA, PDCD5, PDE4D, PDGFRA, PDS5B, PEG10, PFDN2, PFDN5, PFN2, PGK1, PHACTR4, PHF14, PHIP, PHTF2, PID1, PIN1, PITPNB, PLCB1, PLCL1, PLK2, PLPPR1, PLXNC1, PNN, POU3F2, PPDPF, PPIA, PPIG, PPM1E, PPM1G, PPP1R14B, PPP2R2D, PPP2R5E, PRC1, PRDX4, PRIM2, PRKDC, PRMT1, PROX1, PRRC2B, PRRC2C, PSIP1, PSMA2, PSMA4, PSMA6, PSMA7, PSMC3, PTBP3, PTGES3, PTMA, PTMS, PTPRD, PTPRN2, PTPRS, PTS, PTTG1, PUM2, QSER1, RAB3IP, RAB8B, RACGAP1, RACK1, RAD18, RAD21, RAD51AP1, RAD51B, RAN, RANBP1, RANBP17, RASD1, RBL1, RBM39, RBM4, RBM8A, RBMX, RBPJ, RCOR1, RDX, RFC3, RGS16, RIF1, RNASEH2B, RND3, RNF150, ROBO1, RPAIN, RPL10, RPL10A, RPL11, RPL12, RPL13, RPL13A, RPL14, RPL15, RPL17, RPL18, RPL18A, RPL19, RPL21, RPL22, RPL23, RPL23A, RPL24, RPL26, RPL27, RPL27A, RPL28, RPL29, RPL3, RPL30, RPL32, RPL35, RPL35A, RPL36, RPL36A, RPL37, RPL37A, RPL38, RPL39, RPL4, RPL5, RPL6, RPL7, RPL7A, RPL8, RPL9, RPLP0, RPLP1, RPLP2, RPS11, RPS12, RPS13, RPS14, RPS15, RPS15A, RPS16, RPS17, RPS18, RPS19, RPS2, RPS20, RPS21, RPS23, RPS24, RPS25, RPS27, RPS27A, RPS27L, RPS28, RPS29, RPS3, RPS3A, RPS4X, RPS4Y1, RPS5, RPS6, RPS7, RPS8, RPS9, RPSA, RRM1, RRM2, RTF1, RTKN2, RTN3, SAE1, SAP30, SCG3, SDK1, SEC61G, SEPTIN11, SERINC5, SET, SEZ6, SEZ6L, SF3B6, SFPQ, SGO1, SGO2, SH3BGRL3, SIVA1, SKA2, SLC25A12, SLC25A6, SLC44A1, SLCO5A1, SMARCA4, SMARCB1, SMARCC1, SMC1A, SMC2, SMC3, SMC4, SMOC1, SNRPB, SNRPD1, SNRPE, SNRPF, SNRPG, SNTG1, SOX11, SOX4, SP3, SPATS2, SPC25, SPEN, SRI, SRPK1, SRRM1, SRRM2, SRSF10, SRSF11, SRSF2, SRSF3, SRSF4, SRSF7, SRSF9, SSH2, SSR2, ST8SIA5, STAG1, STK39, STMN1, SUB1, SUMO1, SUMO2, SUPT16H, SUZ12, SYNCRIP, SYNE2, TAC3, TACC3, TAF15, TAF3, TAGLN3, TCF12, TCF4, TCP1, TENM3, TET1, THRAP3, TIAM1, TIAM2, TLE5, TLK1, TMEM131L, TMEM181, TMPO, TMSB10, TMSB15A, TMSB4X, TOMM20, TOP2A, TOPBP1, TOX3, TPI1, TPM4, TPR, TPT1, TPX2, TRA2B, TRIM13, TRIM24, TRIM33, TRIR, TTC28, TTC3, TUBA1A, TUBA1B, TUBB, TUBB2A, TUBB2B, TUBB3, TUBB4B, TUBB6, TYMS, U2SURP, UBA2, UBA52, UBE2C, UBE2D2, UBE2E3, UBE2I, UBE2S, UBE2T, UQCRH, USP1, VBP1, VDAC2, VDAC3, VEGFA, VKORC1, VRK1, WDR54, XPO1, XRCC5, XRN2, YBX1, YPEL1, YTHDF2, YWHAH, ZC3H12C, ZCRB1, ZEB1, ZEB2, ZNF22, ZNF292, ZNF428, ZNF43, ZNF430, ZNF682, ZNF704, ZNF714, ZNF730, ZNF738, ZNF93, ZRANB3, ZWINT

Column: 41586_2026_10877_MOESM15_ESM.xlsx-12mo_-_CDM4-Unnamed_30
Genes (322): ACTB, ACTG1, ADGRB3, ADGRL3, ADNP, AFAP1, AFDN, AGAP1, AKAP9, AKT3, ANKH, ANKUB1, ARID1B, ARL4C, ARL4D, ARX, ASAP1, ATCAY, ATRNL1, ATRX, AUTS2, BASP1, BCL11A, BCL11B, BEX1, BMERB1, BNIP3, BNIP3L, BPTF, BTF3, BTG1, C11orf96, C12orf57, CADM1, CAMK2N1, CCDC88A, CCNI, CD24, CDH2, CELF1, CEMIP2, CENPV, CEP170, CERS6, CFL1, CHD3, CHD7, CLASP1, CLASP2, CRACD, CRMP1, CSNK1E, DAPK1, DBN1, DCLK2, DCX, DDX5, DLX1, DLX2, DLX5, DPYSL3, DPYSL5, DRAXIN, DSCAM, DSCAML1, DYNC1I2, EIF4G2, ELAVL3, ELAVL4, ELF2, ENAH, ENC1, EPC1, EPHA5, EPHB2, ERBB4, EVL, FBXO11, FNBP1L, FOXN3, FRMD4A, FXYD6, GAD1, GAD2, GALNT13, GAPDH, GATAD2B, GNAQ, GNAS, GNB1, GNG2, GRIA2, GRIA3, GSE1, GSTA4, GTF2I, H1-10, H3-3A, H3-3B, HDAC2, HERC1, HMGN1, HMGN2, HNRNPA1, HNRNPK, HSP90AB1, IGF1R, IGFBP2, IP6K2, JMJD1C, JPT1, KALRN, KANSL1, KAT6B, KCNH7, KDM5B, KHDRBS1, KIDINS220, KIF2A, KIRREL3, KLF12, KLF7, KMT2E, KMT5B, LCOR, LRRC7, MACO1, MAGI1, MAGI3, MAML3, MAP1B, MAP2, MAP4K4, MAPK8, MARCHF1, MARCKS, MARCKSL1, MBD5, MCUB, MEST, METAP1D, MEX3A, MLLT11, MMP16, MOB3B, MSI2, MSRA, MTSS1, MYCBP2, MYT1L, NACA, NAV3, NCAM1, NEDD4L, NETO2, NFIA, NFIB, NLGN4X, NNAT, NREP, NRXN1, NRXN3, NUCLEOLIN, NUP160, ODC1, OLA1, PAFAH1B3, PAK2, PAK3, PBRM1, PBX1, PDE4D, PDZRN3, PFN2, PGK1, PHACTR1, PHACTR4, PHF14, PKIA, PLCB1, PLS3, POU2F1, PPM1E, PPP1R14B, PPP2R5E, PRKCA, PTBP3, PTMA, PTMS, PTPRD, PTPRN2, PTPRS, PUM2, RAB3IP, RACK1, RBFOX2, RBPJ, RERE, RIPOR2, RND3, RNF130, ROBO2, RPAIN, RPL10, RPL11, RPL13, RPL13A, RPL14, RPL18, RPL18A, RPL19, RPL21, RPL22, RPL23, RPL24, RPL26, RPL28, RPL29, RPL3, RPL30, RPL32, RPL34, RPL35A, RPL37, RPL37A, RPL39, RPL5, RPL6, RPL7, RPL7A, RPL8, RPL9, RPS11, RPS13, RPS15A, RPS16, RPS18, RPS19, RPS20, RPS23, RPS24, RPS27, RPS27A, RPS28, RPS3, RPS3A, RPS4X, RPS5, RPS7, RPS8, RPSA, RSBN1L, RTN4, SBF2, SCG3, SCGN, SEPTIN11, SET, SETBP1, SEZ6L, SH3BGRL3, SLAIN1, SLC25A12, SLC44A1, SLCO5A1, SMARCA4, SMOC1, SNTG1, SOBP, SOX11, SOX4, SOX5, SP9, SPOCK1, SRGAP3, SSBP2, SSH2, ST18, ST8SIA5, STMN1, STMN2, STMN4, SUB1, SUMO2, SYNE2, SYT1, TAC3, TAGLN3, TCF12, TCF4, TERF2IP, TET1, TIAM1, TIAM2, TLE5, TMEM131L, TMSB10, TMSB15A, TMSB4X, TNRC6C, TOX3, TRIM13, TTC3, TUBA1A, TUBB, TUBB2A, TUBB2B, TUBB3, UBA52, UNC79, WSB1, XRCC5, YBX1, YEATS2, ZC2HC1A, ZEB2, ZNF292, ZNF428, ZNF609, ZNF704, ZNF91, ZSWIM5

Column: 41586_2026_10877_MOESM15_ESM.xlsx-12mo_-_CDM4-Unnamed_38
Genes (280): ACACA, ACVR2A, ADAMTS6, ADCY2, AFF4, ANGPTL2, ANK2, ANKRD6, ANKS1B, APBA1, ARHGAP24, ARL4C, ASCL1, ATF4, AUTS2, BAZ2B, BPTF, BRD2, BTBD1, BTG1, BTG2, CAMK2N1, CBFA2T2, CCND2, CCNY, CD24, CDK6, CDKAL1, CECR2, CEMIP2, CEP83, CHCHD3, CHD7, CLASP2, CLSTN2, CORO1C, CPSF6, CRB1, DDX24, DDX5, DLGAP1, DLGAP4, DLL1, DLL3, DSEL, DTWD1, ECE1, EEF1A1, EEF2, EGFR, EGR1, EIF1B, EIF4A1, EIF4A2, ELAVL3, EPB41L5, EPHA3, EPHA4, EXOC4, FABP5, FAM107B, FAM110B, FBXL17, FBXO11, FBXW7, FOS, FOXN3, FSCN1, FUS, GABRB1, GADD45G, GAS1, GLCCI1, GPC6, GRIK2, GSG1L, H3-3B, HDAC4, HERPUD1, HES6, HNRNPAB, HNRNPC, HNRNPH1, HSP90AB1, IER2, IER5, IGFBP5, IGSF11, IL1RAPL1, INSM1, INTS6, JAG1, JARID2, JPT1, JUNB, JUND, KANSL1, KAT6B, KMT2C, LARGE1, LDLRAD3, LIMD1, LMO4, LRRN1, LUC7L3, MAGI1, MAP2, MAP4K4, MARCHF1, MARCKS, MARCKSL1, MBD5, MCL1, MEIS2, MGAT4C, MLLT3, MOB3B, MYO10, NACA, NAV2, NEDD4L, NFE2L3, NFIX, NIN, NKAIN3, NMNAT3, NOVA1, NPM1, NR2F1, NRARP, NRXN1, NTM, NUCLEOLIN, OSBPL1A, OSBPL6, PABPC1, PAK1, PAK3, PBX1, PDE9A, PDGFD, PELI2, PHF14, PID1, PIK3R3, PLEKHA6, PLXNA2, PLXNC1, POLR2A, POU2F1, POU3F2, PSD3, PSME4, PTMA, PTPRD, PTPRK, PTPRS, PUM1, RACK1, RASD1, RBBP6, RBMX, RBPJ, RFX4, RGS3, RGS6, RNF180, RORB, RPL10, RPL10A, RPL11, RPL12, RPL13, RPL13A, RPL17, RPL18, RPL18A, RPL19, RPL21, RPL22L1, RPL23, RPL24, RPL26, RPL28, RPL29, RPL3, RPL30, RPL31, RPL32, RPL34, RPL35A, RPL36, RPL36A, RPL37, RPL37A, RPL38, RPL39, RPL41, RPL5, RPL6, RPL7, RPL7A, RPL9, RPLP0, RPLP1, RPLP2, RPS11, RPS12, RPS13, RPS14, RPS15A, RPS17, RPS18, RPS19, RPS2, RPS21, RPS23, RPS24, RPS25, RPS26, RPS27, RPS27A, RPS27L, RPS28, RPS3, RPS3A, RPS4X, RPS5, RPS6, RPS7, RPS8, RPS9, SEMA5B, SERINC5, SEZ6L, SFPQ, SH3RF3, SKIL, SLC24A3, SLC25A5, SMARCC1, SNCAIP, SNRK, SOX2, SOX4, SPECC1, SRGAP3, SRSF10, SRSF3, SSBP3, STAT3, STX6, SYNE2, TCF12, TFDP2, TLE1, TLK1, TMEM108, TMEM132B, TMTC2, TOX3, TRIM13, TRIM9, TRIO, TTC28, UBE2E1, UBE2E2, UQCRH, UST, XYLT1, YWHAG, YWHAZ, ZBTB20, ZC3H12C, ZEB1, ZHX2, ZMIZ1, ZNF565, ZNF804A, ZSWIM5

Column: 41586_2026_10877_MOESM15_ESM.xlsx-12mo_-_CDM4-Unnamed_46
Genes (343): ABLIM1, ACAT2, ACTB, ACTG1, ADAM9, ANAPC11, ANXA1, ANXA5, AP2M1, AP2S1, ARPC3, ASAH1, ATOX1, ATP5F1D, ATP5F1E, ATP5IF1, ATP5MC2, ATP5MC3, ATP5MF, ATP5MG, ATP5MK, ATP5PF, ATP6V0B, ATP6V0E1, ATP6V1F, ATP6V1G1, B2M, BBLN, BEX3, BLVRB, BSCL2, BTF3, C19orf53, C1QL1, C1orf122, CALD1, CCDC85B, CD151, CD44, CD59, CD63, CD81, CDK2AP1, CFI, CFL1, CHCHD2, CIAO2B, CLIC1, CLTA, CLU, CNN3, COL11A1, COPE, COX4I1, COX5B, COX6A1, COX6B1, COX6C, COX7A2, COX7C, COX8A, COXFA4, CRYAB, CSTB, CTSD, CTSH, CUTA, CXCL14, CXXC5, CYSTM1, DAD1, DBI, DCTN3, DKK3, DRAP1, DUT, DYNLL1, DYNLT1, ECI2, EDF1, EEA1, EEF1A1, EEF1B2, EEF1G, EIF1, EIF3K, ELOB, EMP3, FABP7, FAU, FEZ1, FGF1, FIS1, FLNA, FTH1, FTL, GABARAP, GABARAPL2, GADD45GIP1, GALNT17, GAP43, GAPDH, GFAP, GNAI2, GNAS, GNG12, GNG5, GPNMB, GPRIN3, GPX4, GSN, GSTP1, GUK1, H2AZ1, HINT1, HMGB1, HOPX, HSPB1, HTRA1, ID1, ID3, ID4, IGFBP2, IGFBP7, IMMP2L, ITGA3, ITGB1, ITM2B, KCNMA1, KRTCAP2, LAMTOR5, LDHB, LGALS1, LGALS3, LMO4, LYST, METRN, MGST3, MIF, MRPL51, MSMO1, MT2A, MYL12B, MYL6, NACA, NALF1, NAV1, NCAN, NDUFA11, NDUFA13, NDUFA6, NDUFA7, NDUFAF3, NDUFB11, NDUFB2, NDUFC2, NDUFS5, NDUFS6, NDUFS8, NEDD8, NENF, NES, NME2, NOP10, NPC2, NRCAM, NRP2, NUPR1, OST4, PARK7, PCSK1N, PDIA6, PDLIM4, PEBP1, PFDN5, PFN1, PHLDA3, PHPT1, POLR2L, POMP, PPDPF, PPIA, PPIB, PRDX1, PRDX5, PRDX6, PROS1, PRSS23, PSAP, PSMA7, PSMB1, PSMB6, PSMD8, PTMS, PTN, PTPRJ, RABAC1, RAC1, RACK1, RAMP1, RAN, RASAL2, RHOA, RHOC, RNASEK, RNF7, RPL10, RPL10A, RPL11, RPL12, RPL13, RPL13A, RPL14, RPL15, RPL17, RPL18, RPL18A, RPL19, RPL21, RPL22, RPL23, RPL23A, RPL24, RPL26, RPL27, RPL27A, RPL28, RPL29, RPL3, RPL30, RPL31, RPL32, RPL34, RPL35, RPL35A, RPL36, RPL36A, RPL36AL, RPL37, RPL37A, RPL38, RPL39, RPL41, RPL5, RPL6, RPL7, RPL7A, RPL8, RPL9, RPLP0, RPLP1, RPLP2, RPS11, RPS12, RPS13, RPS14, RPS15, RPS15A, RPS16, RPS17, RPS18, RPS19, RPS2, RPS20, RPS21, RPS23, RPS24, RPS25, RPS26, RPS27, RPS27A, RPS27L, RPS28, RPS29, RPS3, RPS3A, RPS4X, RPS4Y1, RPS5, RPS6, RPS7, RPS8, RPS9, RPSA, S100A10, S100A11, S100A16, S100B, SAT1, SAT2, SCRG1, SDCBP, SELENOH, SELENOW, SEMA5A, SERF2, SF3B6, SH3BGRL3, SLCO3A1, SNRPD2, SNX3, SOD1, SPARC, SPARCL1, SPCS1, SPP1, SRP14, SSR4, SUCO, SUMO2, SYNM, TAGLN, TAGLN2, TBCA, TIMM13, TIMP1, TIMP2, TMA7, TMEM160, TMEM258, TMSB10, TMSB4X, TMT1B, TNFRSF12A, TOMM5, TOMM6, TOMM7, TPM1, TPT1, TUBA1B, TXN, UBA52, UBC, UBL5, UCHL1, UQCR10, UQCR11, UQCRQ, VDAC2, VIM, WDR83OS, WWTR1, YBX1
